Paper: PMC12016934 (part 3 of 4)
Source: Rummagene, which extracts columns of genes from supplementary tables. Genes are given as human symbols even where the study used another organism, and not in the table's order.

Column: jciinsight-10-179875-s233.xlsx-Supp_Table_2-Unnamed_51
Genes (2221): A2M, A2ML1, AAMDC, AARS1, ABCA6, ABCA9, ABCC9, ABCD3, ABCE1, ABHD17C, ABHD18, ABI3BP, ABL2, ABRACL, ABRAXAS2, ACADM, ACADSB, ACAP2, ACBD3, ACO1, ACOT13, ACP1, ACP3, ACSL1, ACSL3, ACSL4, ACSL5, ACTG1, ACTL6A, ACTR3, ACTR6, ADAM10, ADAM17, ADAM9, ADAMDEC1, ADAMTS1, ADAMTS5, ADD3, ADGRE5, ADGRF5, ADGRL4, ADIPOQ, ADIRF, ADPRM, ADSS2, AFF1, AFG3L2, AFTPH, AGA, AGFG1, AGGF1, AGPAT5, AHR, AHSA1, AIF1, AIMP1, AKAP13, AKR1C3, AKT3, ALDH1A1, ALDH9A1, ALG5, ALOX5AP, AMD1, AMFR, ANAPC1, ANAPC13, ANG, ANGPT1, ANGPT2, ANGPTL1, ANGPTL2, ANKHD1, ANKMY2, ANKRA2, ANKRD12, ANKRD13C, ANKRD28, ANKRD40, ANKRD44, ANLN, ANO6, ANP32A, ANP32E, ANPEP, ANTXR2, ANXA1, ANXA2, ANXA3, ANXA4, ANXA5, ANXA6, AOX1, AP1B1, AP2B1, AP3B1, AP3M1, APBB1IP, API5, APLP2, APOBEC3C, APOBEC3D, APOBEC3G, APOD, APOOL, APP, APPBP2, APPL1, AQR, ARCN1, ARF1, ARF4, ARFGEF2, ARFIP1, ARG1, ARHGAP12, ARHGAP15, ARHGAP18, ARHGAP26, ARHGEF6, ARID4B, ARID5B, ARL13B, ARL14EP, ARL15, ARL6IP1, ARL6IP5, ARL8A, ARL8B, ARMC1, ARMH3, ARPC1A, ARPC1B, ARPC3, ARPC4, ARPC5, ARRDC3, ARV1, ASAH1, ASAP1, ASNSD1, ASPH, ASPN, ATAD1, ATF2, ATF7, ATF7IP, ATG3, ATG4C, ATG5, ATL3, ATM, ATOX1, ATP10A, ATP11C, ATP1B1, ATP1B3, ATP2B1, ATP5F1B, ATP5F1C, ATP5F1D, ATP5ME, ATP5MJ, ATP5MK, ATP5PB, ATP5PD, ATP5PO, ATP6AP2, ATP6V0A1, ATP6V0D1, ATP6V0E1, ATP6V1A, ATP6V1B2, ATP6V1C1, ATP6V1D, ATP6V1E1, ATP6V1G1, ATP6V1H, ATP8B1, ATPAF1, ATRAID, ATRX, ATXN10, AVL9, AZI2, AZIN1, B4GALT1, B4GALT5, BAG1, BARHL2, BARX2, BASP1, BAZ1A, BAZ1B, BCAS2, BCL6, BEND3, BGN, BICC1, BIRC3, BLNK, BLOC1S1, BMAL2, BMP2K, BMP8B, BMPR2, BNIP3, BNIP3L, BRAP, BRMS1L, BROX, BUD31, C12orf75, C15orf61, C18orf21, C19orf33, C19orf67, C1GALT1, C1QA, C1QBP, C1R, C1S, C1orf162, C1orf174, C1orf21, C1orf54, C2CD4C, C2CD5, C3, C3AR1, C3orf38, C5orf15, C7, C8orf88, C9orf78, CA5B, CA6, CACFD1, CACHD1, CACUL1, CADM3, CALCOCO2, CALCRL, CALD1, CALM2, CALR, CALU, CAMK2D, CAMLG, CAMSAP2, CANX, CAP1, CAPN2, CAPN7, CAPNS1, CAPRIN1, CAPZA1, CAPZA2, CARMIL1, CASP1, CASP4, CASP8, CBLB, CBR4, CBX1, CCDC174, CCDC186, CCDC25, CCDC47, CCDC50, CCDC59, CCDC88A, CCDC91, CCL13, CCL19, CCL2, CCL21, CCL5, CCN1, CCN2, CCNB1IP1, CCNC, CCNG2, CCNH, CCNI, CCNY, CCP110, CCR1, CCT2, CCT3, CCT6A, CCT8, CD109, CD163, CD164, CD180, CD2, CD248, CD274, CD2AP, CD34, CD36, CD3D, CD44, CD46, CD47, CD48, CD52, CD53, CD55, CD59, CD63, CD68, CD74, CD84, CD86, CD96, CD99, CDC123, CDC16, CDC26, CDC40, CDC42, CDC42SE2, CDC50A, CDC5L, CDC73, CDH5, CDIN1, CDK17, CDK7, CDKN2AIP, CEACAM1, CEACAM6, CEBPZ, CELF4, CEMIP2, CENPC, CENPF, CEP112, CEP128, CEP152, CEP20, CEP290, CEP350, CEP57, CEPT1, CERS5, CERS6, CERT1, CFAP20, CFAP298, CFDP1, CFH, CFI, CGGBP1, CH25H, CHCHD1, CHCHD10, CHCHD2, CHD1, CHD2, CHD8, CHIC2, CHMP1B, CHMP2A, CHMP2B, CHMP4B, CHMP4C, CHMP5, CHRDL1, CHST11, CHTF8, CIAO2A, CINP, CISD1, CKAP5, CLASP1, CLCA2, CLCC1, CLDN3, CLEC2B, CLEC2D, CLEC4A, CLEC7A, CLIC2, CLIC4, CLNS1A, CLPX, CLTC, CLU, CMA1, CMAS, CMC2, CMC4, CMSS1, CNDP2, CNFN, CNIH4, CNOT1, CNTRL, COA1, COA3, COG1, COG3, COG6, COL12A1, COL14A1, COL4A1, COL5A2, COL6A3, COMMD2, COMMD3, COMMD6, COP1, COPA, COPB2, COPS2, COPS3, COPS4, COPS8, COX16, COX17, COX5A, COX6B1, COX7A1, COX7B, COX7C, COX8A, CP, CPA3, CPD, CPE, CPM, CPNE8, CPSF3, CPVL, CRABP2, CRBN, CREB1, CREBBP, CREBRF, CREG1, CRIP1, CRISPLD2, CRYBG1, CRYZ, CRYZL1, CS, CSE1L, CSGALNACT2, CSH2, CSNK1D, CSNK1G3, CSNK2B, CST3, CSTA, CSTB, CTAG2, CTBS, CTCF, CTHRC1, CTNNAL1, CTNNB1, CTR9, CTSA, CTSB, CTSC, CTSK, CTSS, CUL1, CUL4A, CUL4B, CUTA, CWC15, CWC22, CWC27, CWF19L2, CXCL10, CXCL11, CXCL14, CXCL16, CXCL9, CXCR4, CYB5A, CYB5B, CYB5R4, CYBB, CYBRD1, CYLD, CYP2J2, CYP7B1, CYRIB, DAAM1, DAB2, DAD1, DAPL1, DARS1, DAZAP2, DBI, DCAF5, DCBLD1, DCD, DCLK1, DCN, DCTN6, DDHD1, DDI2, DDIAS, DDT, DDX1, DDX18, DDX21, DDX24, DDX3X, DDX47, DDX50, DDX52, DDX60L, DECR1, DEFB1, DEFB4A, DEMA1, DENND4A, DENND6A, DENR, DERL1, DESI2, DHX29, DHX36, DHX8, DHX9, DIAPH1, DIAPH2, DIS3, DLD, DLX5, DMXL2, DNAAF9, DNAJA1, DNAJA2, DNAJB11, DNAJC1, DNAJC10, DNAJC15, DNAJC2, DNAJC21, DNAJC24, DNAJC25, DNAJC3, DNTTIP2, DOCK10, DOCK11, DOCK2, DOCK7, DOCK9, DPAGT1, DPF2, DPM1, DPP4, DPT, DPY30, DPYD, DRAM2, DROSHA, DSC1, DSC2, DSC3, DSG2, DSG3, DTX3L, DUSP11, DYM, DYNC1LI1, DYNC2H1, DYNLL2, DYNLT1, DYNLT2B, DZIP3, EAPP, EBF1, EBPL, ECM2, ECPAS, EDEM3, EDF1, EDNRA, EEA1, EED, EEF1AKMT2, EEIG2, EFCAB14, EFEMP1, EFNA5, EFNB2, EFR3A, EFTUD2, EHBP1, EID1, EIF1AX, EIF1B, EIF2AK2, EIF2AK4, EIF2S1, EIF2S2, EIF2S3, EIF3A, EIF3D, EIF3F, EIF3H, EIF3M, EIF4A2, EIF4E2, EIF4EBP1, EIF4EBP2, EIF5, EIF5B, ELF1, ELMO2, ELOB, ELOVL5, EMB, EMC4, EMC7, EMCN, EML4, EMP1, EMP3, ENOX2, ENPP1, ENPP2, ENY2, EOGT, EP300, EPAS1, EPB41L2, EPC2, EPRS1, EPS15, EPS8, EPSTI1, ERAL1, ERAP1, ERAP2, ERBIN, ERC1, ERG28, ERGIC1, ERH, ERLEC1, ERMARD, ERO1A, ERRFI1, ESF1, ESYT2, ETFA, ETS1, EVA1C, EVI2B, EXOC1, EXOC6, EXOSC10, EXOSC9, F13A1, F8A1, FABP4, FAF2, FAM13A, FAM162A, FAM168A, FAM168B, FAM171B, FAM90A12, FAP, FAR1, FARSB, FASTKD5, FAT1, FAT4, FAXDC2, FBLN2, FBLN5, FBN1, FBXL3, FBXL4, FBXO11, FBXO28, FBXO32, FBXO5, FBXO8, FBXO9, FCER1G, FCF1, FCGR2B, FCHO2, FCHSD2, FDX1, FERMT2, FERRY3, FGD4, FGF2, FGF4, FGF7, FGL2, FHIP2A, FKBP3, FKBP5, FKBP7, FMNL2, FMO3, FMR1, FN1, FNBP1, FNDC3A, FNDC3B, FNIP1, FNIP2, FNTA, FOXC1, FOXJ3, FOXN2, FRA10AC1, FRG1, FRZB, FSAF1, FSTL1, FTO, FTSJ3, FUBP1, FUBP3, FUCA1, FUNDC1, FUT8, FXYD5, FYB1, FYN, FYTTD1, G2E3, GABARAP, GASK1B, GATAD2B, GBP1, GBP2, GBP3, GBP4, GBP5, GCC2, GCLC, GDE1, GDI2, GFM1, GFM2, GFPT1, GGCT, GGH, GGNBP2, GGPS1, GHITM, GIMAP2, GIMAP4, GIMAP7, GINM1, GIT2, GJA1, GJB2, GLG1, GLIPR1, GLO1, GLOD4, GLT8D1, GLUL, GM2A, GMEB1, GMFB, GMFG, GNAI3, GNAQ, GNB1, GNG11, GNG12, GNG5B, GNL2, GNL3, GNPAT, GNPNAT1, GNPTAB, GNS, GOLGA5, GOLGA7, GOLGB1, GOLIM4, GOLPH3L, GORASP2, GOSR1, GPAM, GPATCH11, GPBP1, GPBP1L1, GPHN, GPN1, GPNMB, GPR183, GPR34, GPR82, GPSM2, GRK3, GRN, GRPEL1, GRSF1, GSC, GSK3B, GSTA3, GSTK1, GSTM2, GTF2B, GTF2F2, GTF2H1, GTF3A, GTF3C3, GUCY1A1, GUCY1B1, GUF1, GZMA, GZMK, H1-0, H2AZ1, H2BC12, H2BC15, H2BC9, H4C4, HACD3, HADHA, HADHB, HARS1, HAS2, HAT1, HAUS1, HAX1, HCLS1, HCST, HDDC2, HECTD1, HEG1, HELZ, HERC4, HERC5, HERC6, HERPUD1, HERPUD2, HEXA, HEXB, HIBCH, HIGD1A, HIVEP2, HLA-DMA, HLA-DMB, HLA-DPB1, HLA-DQA1, HLA-DQA2, HLA-DRA, HNMT, HNRNPAB, HNRNPC, HNRNPK, HNRNPM, HNRNPU, HOOK3, HPF1, HPGD, HPGDS, HPS3, HSBP1, HSD17B11, HSD17B4, HSDL2, HSP90AA1, HSP90AB1, HSP90B1, HSPA14, HSPA1A, HSPA1B, HSPA4, HSPA5, HSPA8, HSPA9, HSPB9, HTRA1, HUS1, HYCC1, IARS2, ICMT, IDH1, IDS, IER3IP1, IFI16, IFI27, IFI27L2, IFI30, IFI44, IFI44L, IFIH1, IFIT1, IFIT2, IFIT3, IFIT5, IFITM1, IFITM2, IFITM3, IFNAR1, IFNGR1, IFT20, IFT25, IFT74, IGF1, IGFBP5, IGFBP7, IGIP, IGSF6, IK, IL13RA1, IL2RG, IL6ST, IL7R, ILK, IMMT, IMPACT, INAFM2, ING2, INHBA, INPP5D, INPP5F, INTS5, IPO5, IPO7, IPO8, IPO9, IQCB1, IQGAP1, IQGAP2, IRAK3, IRF1, IRF9, ISM1, ITGA1, ITGA2, ITGA4, ITGA6, ITGB1, ITGBL1, ITM2B, IVL, JAK2, JKAMP, JMJD1C, KARS1, KAT2B, KAT7, KBTBD2, KCMF1, KCNK13, KCTD10, KCTD12, KCTD3, KDELR1, KDELR2, KDM1A, KDM7A, KGD4, KIAA1586, KIF2A, KIF3A, KIF5B, KIR3DL2, KIT, KITLG, KIZ, KLF11, KLHL2, KLHL24, KLHL40, KLHL8, KLK14, KLRF2, KPNB1, KRABD4, KRIT1, KRR1, KRT6B, KRT6C, KRTAP10-7, KRTAP21-1, KRTAP5-1, KRTCAP2, KRTDAP, LACTB, LAIR2, LAMA2, LAMC1, LAMP1, LAMP2, LAMTOR3, LAMTOR5, LAP3, LAPTM4A, LAPTM4B, LAPTM5, LARP4, LARP6, LARP7, LCE1C, LCE2C, LCE3D, LCE6A, LCMT1, LCP1, LCP2, LDHB, LEF1, LEP, LEPROTL1, LGALS1, LGALS3BP, LGMN, LIFR, LILRB1, LIMA1, LIN7C, LIPA, LITAF, LMAN1, LMBRD1, LOC107985043, LOC107986012, LOX, LPCAT3, LPGAT1, LPL, LRIF1, LRIG3, LRMDA, LRPPRC, LRRC40, LRRC58, LSM14A, LSM3, LST1, LTAP1, LTBP1, LUM, LXN, LYPLA1, LYZ, LZIC, MAFB, MAGEB2, MAGOHB, MAIP1, MAK16, MAN1A1, MAN1A2, MANEA, MANF, MANSC1, MAP3K7, MAP4K3, MAP4K4, MAP4K5, MAP7D3, MAPK3, MAPRE1, MARK1, MATR3, MBNL1, MBNL2, MBOAT1, MCCC1, MCCC2, MCUB, MDH2, ME1, ME2, MEA1, MEAF6, MED10, MED31, MEDAG, MEF2C, MEOX2, MERTK, MET, METTL14, METTL2A, METTL5, MEX3C, MFAP1, MFAP3, MFAP5, MFSD1, MGAT2, MGP, MGST1, MGST2, MGST3, MIA3, MIF, MIGA1, MIMS2, MINDY3, MITD1, MKLN1, MLEC, MLLT3, MMADHC, MME, MMGT1, MMP14, MMP2, MMP3, MMP7, MMRN1, MMUT, MNAT1, MNDA, MOCS2, MORC3, MOXD1, MPC2, MPDU1, MPEG1, MPHOSPH10, MPHOSPH6, MPLKIP, MPZL1, MPZL2, MRC1, MRE11, MRFAP1L1, MRPL13, MRPL21, MRPL3, MRPL35, MRPL37, MRPL39, MRPL45, MRPL50, MRPL51, MRPL52, MRPL58, MRPL9, MRPS15, MRPS17, MRPS18A, MRPS21, MRPS22, MRPS23, MRPS28, MRPS30, MRPS31, MRPS33, MRPS35, MRPS9, MS4A6A, MS4A7, MSN, MSR1, MT1F, MT1G, MT1M, MT1X, MTCH2, MTERF3, MTFMT, MTMR6, MTPAP, MTX3, MUCL1, MX1, MX2, MXRA5, MYL6, MYO1B, MYO1D, MYO1E, MYO5A, N4BP2, NAA15, NAA20, NAA25, NAA50, NAA60, NAE1, NAMPT, NANS, NAP1L4, NAPG, NARS1, NASP, NAT10, NBAS, NCK1, NCKAP1L, NCOA1, NCOR2, NDRG1, NDRG2, NDRG3, NDUFA1, NDUFA12, NDUFA13, NDUFA6, NDUFA7, NDUFA9, NDUFAB1, NDUFAF2, NDUFB10, NDUFB2, NDUFB6, NDUFS6, NECAP1, NEGR1, NEK1, NEK7, NEMF, NENF, NEXN, NF1, NFIB, NFIL3, NFKB1, NFYB, NGDN, NID1, NIN, NIPBL, NKAPD1, NME1, NMI, NMU, NNMT, NOAZFP, NOC3L, NOL10, NOL11, NOLC1, NOMO1, NOP10, NOP16, NOP56, NOSTRIN, NPAT, NPC2, NPTN, NQO2, NR2F2, NRIP1, NRP1, NRTN, NSA2, NSFL1C, NSMAF, NSRP1, NT5C2, NT5E, NTAN1, NUB1, NUCKS1, NUCLEOLIN, NUDCD1, NUDT19, NUDT21, NUDT5, NUFIP2, NUMB, NUP133, NUP153, NUP214, NUP37, NUS1, OAS2, OBI1, OBP2A, OCIAD2, OCRL, ODC1, ODR4, OFD1, OGA, OLFML1, OLFML2B, OMD, OPA1, OPN1LW, OPTN, OR10V1, OR1D4, OR2M5, OR4N2, OR4S1, OR56B1, ORC3, ORC4, ORC5, ORMDL2, OS9, OSBPL1A, OSBPL3, OSMR, OSTC, OSTF1, OSTM1, OXA1L, OXR1, OXSR1, P4HA1, PABPC3, PAFAH1B1, PAGE5, PAICS, PAIP2, PAK1IP1, PAM, PANK3, PAPOLA, PAPOLG, PAPSS1, PARK7, PARL, PARN, PARP12, PARP14, PARP2, PARP4, PARP6, PARP9, PATL1, PBDC1, PBRM1, PCBD1, PCDH18, PCDHA7, PCGF5, PCM1, PCMT1, PCNA, PCOLCE2, PCYOX1, PDCD1LG2, PDCD4, PDE3B, PDE4DIP, PDE7A, PDGFRA, PDGFRB, PDGFRL, PDHB, PDIA5, PDK4, PDLIM1, PDS5A, PEA15, PEAK1, PECAM1, PEX13, PEX3, PFDN2, PFDN4, PFDN5, PFN2, PGGT1B, PGK1, PHAX, PHC3, PHF5A, PHIP, PHKB, PHLDB2, PI3, PIAS1, PIBF1, PICALM, PIGK, PIK3C2A, PIK3C3, PIK3R1, PIK3R4, PIKFYVE, PIP, PIP4K2A, PIP4P2, PITHD1, PITPNB, PITPNC1, PIWIL4, PJA2, PKLR, PKP2, PLA2G2A, PLAA, PLAAT4, PLBD1, PLEKHA3, PLEKHB2, PLIN2, PLK2, PLOD2, PLP2, PLPP1, PLPP3, PLS3, PLSCR1, PMP22, PMPCB, PMS2, PNPLA4, PNPT1, POC1B, PODN, POLD3, POLE4, POLK, POLR1F, POLR2B, POLR2G, POLR2I, POLR3D, POLR3GL, POMP, POU4F3, PPA1, PPA2, PPARG, PPFIBP1, PPHLN1, PPIAP60, PPIB, PPID, PPIG, PPME1, PPP1CC, PPP1R13B, PPP1R1A, PPP2CA, PPP3CC, PPP3R1, PPP4R1, PPT1, PRDM5, PRDX1, PRDX2, PRDX3, PRDX5, PRDX6, PRELP, PRG4, PRIM1, PRKAR1A, PRKAR2A, PRKAR2B, PRKCH, PRKCI, PRKD1, PRKRA, PRPF40A, PRPF8, PRR4, PRRC1, PRRC2C, PRRT1B, PRRX1, PRSS23, PSAP, PSG3, PSIP1, PSMA1, PSMA2, PSMA3, PSMA4, PSMA5, PSMA7, PSMB1, PSMB2, PSMB3, PSMB4, PSMB9, PSMC2, PSMC5, PSMD1, PSMD11, PSMD12, PSMD14, PSMD7, PSMD8, PSME1, PSME4, PSMG1, PSMG2, PSTPIP2, PTBP3, PTCD3, PTN, PTP4A1, PTPN1, PTPN11, PTPN2, PTPN22, PTPRA, PTPRC, PTPRG, PTPRJ, PTPRM, PTPRZ1, PTX3, PURA, PXDN, PXK, PYCARD, PYROXD1, QPCT, RAB11FIP2, RAB14, RAB18, RAB21, RAB25, RAB26, RAB27B, RAB31, RAB38, RAB3GAP1, RAB4A, RAB5C, RAB7A, RAB8A, RAB8B, RABEP1, RABGAP1, RABGGTB, RAC1, RACK1, RAD17, RAD21, RAD23B, RAD50, RALBP1, RAMAC, RAMP2, RAN, RANBP2, RANBP9, RAP1B, RAP1GDS1, RAPGEF2, RAPGEF6, RAPH1, RARRES2, RARS1, RARS2, RASGEF1B, RASSF4, RB1, RB1CC1, RBAK, RBBP5, RBIS, RBM17, RBM26, RBM27, RBMS1, RBMS2, RBMXL2, RBP4, RBP7, RBPMS, RBX1, RCL1, RCN2, REEP3, REEP5, REPS1, RER1, RERE, RESF1, REV3L, REXO2, RFC1, RFTN2, RGCC, RGS1, RGS10, RGS2, RGS5, RHOA, RICTOR, RIGI, RIOK1, RIOK2, RIOK3, RIPK2, RLF, RLIG1, RNASE1, RNASE4, RNASE6, RND3, RNF111, RNF114, RNF139, RNF141, RNF144B, RNF168, RNF19B, RNF20, RNF216, RNF222, RNF6, RNF7, RO60, ROCK1, ROCK2, ROPN1B, RPAP2, RPAP3, RPE, RPF1, RPF2, RPL13, RPL18, RPL23A, RPL24, RPL27, RPL35A, RPL36, RPL37, RPL5, RPL7L1, RPN1, RPN2, RPP30, RPS13, RPS21, RPS27L, RPS5, RPS6, RPS6KA3, RPTN, RRAGC, RRM1, RRP15, RSAD2, RSBN1, RSF1, RSL1D1, RSL24D1, RSPRY1, RSRC2, RSU1, RTCA, RTF1, RTP1, RTRAF, RUBCN, RUFY2, RUNX1T1, S100A10, S100A7, S100A8, S100A9, S100P, SAA1, SACM1L, SAMD9, SAMD9L, SAMHD1, SAMTOR, SAP130, SAP18, SAR1A, SARNP, SASH1, SASS6, SAT1, SAV1, SBDS, SBNO1, SCAF11, SCAF8, SCAMP1, SCAMP2, SCARB2, SCCPDH, SCD, SCFD2, SCGB2A2, SCLT1, SCMH1, SCP2, SCPEP1, SCYL2, SDAD1, SDC2, SDC4, SDCCAG8, SDE2, SDHB, SEC11A, SEC11C, SEC23A, SEC24B, SEC24D, SEC31A, SEC61A1, SEC61G, SEC63, SECISBP2L, SEH1L, SEL1L, SELENOF, SELENOK, SELENOS, SEMA3C, SENP2, SENP5, SENP7, SEPTIN11, SERINC1, SERINC3, SERPINB1, SERPINB12, SERPINB2, SERPINB3, SERPINB5, SERPINE1, SERPINE2, SERPINF1, SERPING1, SESN3, SESTD1, SF3B1, SF3B6, SFRP1, SFRP2, SFRP4, SGCE, SGMS1, SH3BGRL, SH3BGRL2, SH3BGRL3, SH3GLB1, SH3KBP1, SHOC2, SIGLEC14, SIN3A, SKIC3, SKIC8, SKP2, SLAMF6, SLAMF7, SLBP, SLC12A2, SLC15A4, SLC17A5, SLC22A13, SLC25A3, SLC25A30, SLC2A3, SLC30A1, SLC30A9, SLC31A1, SLC33A1, SLC35B3, SLC36A4, SLC38A2, SLC39A6, SLC39A8, SLC43A3, SLC46A3, SLC49A4, SLC4A1AP, SLC4A7, SLC71A1, SLC71A2, SLC7A6, SLC7A8, SLC9A9, SLCO2A1, SLCO2B1, SLCO3A1, SLFN12, SLFN5, SLIT3, SLK, SLPI, SLURP1, SMAD4, SMARCA1, SMARCA2, SMARCA5, SMARCC1, SMARCC2, SMARCE1, SMC1A, SMC2, SMC3, SMCHD1, SMDT1, SMIM14, SMIM19, SMIM26, SMU1, SMURF2, SNAI2, SNAP23, SNF8, SNRK, SNRNP200, SNRPB2, SNRPD1, SNRPD2, SNRPD3, SNRPF, SNTB2, SNW1, SNX14, SNX2, SNX33, SNX4, SNX6, SNX7, SOD1, SOD2, SORT1, SOS2, SP100, SP110, SPARC, SPARCL1, SPATA6, SPATS2L, SPCS1, SPCS3, SPECC1L, SPEN, SPINK5, SPINK7, SPOCK1, SPOPL, SPP1, SPPL2A, SPPL3, SPRED1, SPRR1A, SPRR2B, SPRR2G, SPRR4, SPTLC1, SPTLC3, SPTY2D1, SQOR, SRFBP1, SRGAP1, SRI, SRP14, SRP54, SRP68, SRP72, SRPX, SRR, SRSF7, SSB, SSBP1, SSR1, SSR2, SSU72, ST6GAL1, ST7, ST8SIA4, STAG2, STAT1, STAT3, STAU1, STEAP1, STEAP4, STK26, STK38, STK4, STMN2, STMP1, STN1, STOM, STRN3, STT3A, STX17, STX18, STX6, STX7, STXBP3, STYX, SUCLG1, SULF1, SULF2, SUMF1, SUPT16H, SUPT20H, SUPT4H1, SURF1, SVEP1, SWAP70, SYF2, SYNGR2, SYPL1, TACC1, TAF10, TAF13, TAF1B, TAF1D, TAF4B, TAF5L, TAF7, TAF9, TALDO1, TANK, TAOK1, TAP1, TAPBP, TARS1, TAS1R1, TATDN1, TBC1D15, TBC1D23, TBC1D5, TBC1D9, TBCEL, TBK1, TBL1XR1, TCEAL8, TCEAL9, TCF25, TCF7L2, TCP1, TDRD7, TECR, TEFM, TENT2, TERF2, TES, TEX10, TEX261, TFB2M, TFDP2, TFG, TFPI, TFRC, TGFBR1, TGFBR2, TGFBR3, THBS1, THBS2, THOC7, THRAP3, THY1, TIMM13, TIMM23, TIMP1, TIMP2, TIMP3, TIPRL, TLK2, TLR3, TLR4, TM2D1, TM6SF2, TM9SF2, TM9SF3, TMA16, TMBIM1, TMBIM4, TMBIM6, TMED10, TMED2, TMED5, TMED7, TMEM106A, TMEM106B, TMEM123, TMEM126B, TMEM131L, TMEM14C, TMEM165, TMEM184C, TMEM214, TMEM219, TMEM245, TMEM258, TMEM33, TMEM43, TMEM45A, TMEM47, TMEM59, TMEM60, TMEM62, TMEM65, TMEM69, TMEM87A, TMEM9B, TMF1, TMOD3, TMSB10, TMSB4X, TMT1A, TMTC1, TMTC3, TMX1, TNC, TNFAIP6, TNFAIP8, TNFSF10, TNFSF13B, TNKS2, TNPO1, TOMM20, TOMM6, TOMM7, TOP2B, TP53BP2, TPGS2, TPP2, TPR, TPRKB, TRA2B, TRAFD1, TRAK2, TRAM1, TRAM2, TRAPPC1, TRAPPC11, TRAPPC13, TRAPPC2B, TRAPPC2L, TRAPPC8, TRIM21, TRIM25, TRIM37, TRIM59, TRIM8, TRIP12, TRIR, TRMT10C, TRNAU1AP, TSG101, TSNAX, TSPAN3, TSR2, TTC1, TTC13, TTC14, TTC17, TTC9C, TUBG2, TUT7, TVP23C, TWSG1, TXLNG, TXN, TXNDC11, TXNDC17, TXNIP, TXNL1, TXNL4A, TYROBP, TYRP1, UACA, UAP1, UBA2, UBA3, UBA52, UBALD2, UBAP2L, UBE2B, UBE2D1, UBE2J1, UBE2K, UBE2L6, UBE2Q1, UBE2Q2, UBE2S, UBE3A, UBE3C, UBLCP1, UBR2, UBR3, UFC1, UFD1, UFL1, UFSP2, UGCG, UGDH, UGP2, UGT1A1, UNC50, UPF2, UPRT, UQCC2, UQCC5, UQCR10, UQCR11, UQCRC2, UQCRQ, URI1, USP1, USP14, USP16, USP25, USP3, USP33, USP34, USP47, USP48, USP53, USP7, USP8, USP9X, UTP11, UTP15, UTP4, UTP6, UTRN, UVRAG, UXT, VAMP3, VAMP5, VAMP7, VAPA, VAV3, VCAM1, VCAN, VDAC3, VEZF1, VMP1, VPS13C, VPS29, VPS35, VPS37A, VPS41, VPS4B, VPS54, VRK2, VSIG4, VTA1, VTI1B, WARS1, WASF2, WASHC4, WASHC5, WASL, WBP4, WDR19, WDR43, WDR44, WDR7, WDR82, WEE1, WFDC12, WIPF1, WIPI1, WLS, WNK1, WWC2, XBP1, XG, XPO6, XPO7, XPOT, XPR1, XRCC5, XRN1, XRN2, YEATS2, YES1, YIPF5, YME1L1, YTHDC1, YTHDC2, YWHAB, YWHAE, YWHAH, YWHAQ, ZBTB35, ZBTB6, ZC3H14, ZC3H15, ZCCHC17, ZCCHC2, ZCCHC7, ZCRB1, ZDHHC6, ZEB2, ZFAND1, ZFP36, ZFP91, ZFR, ZMYM6, ZNF101, ZNF106, ZNF24, ZNF25, ZNF267, ZNF280C, ZNF320, ZNF326, ZNF430, ZNF462, ZNF507, ZNF525, ZNF622, ZNF638, ZNF664, ZNF670, ZNF888, ZNF92, ZSWIM6, ZSWIM7, ZZZ3

Column: jciinsight-10-179875-s233.xlsx-Supp_Table_2-Unnamed_56
Genes (1141): A2ML1, AARS1, ABCD3, ABHD18, ABL2, ACAP2, ACBD3, ACOT13, ACP1, ACP3, ACSL1, ACTG1, ACTR3, ADAM10, ADAM9, ADD3, ADSS2, AFF1, AFG3L2, AFTPH, AHR, AHSA1, AIMP1, AKAP13, ALOX5AP, AMD1, ANAPC1, ANKRD40, ANKRD44, ANO6, ANP32A, ANP32E, ANXA1, ANXA2, AP1B1, AP2B1, API5, APLP2, APOD, APOOL, APP, AQR, ARCN1, ARF1, ARF4, ARFGEF2, ARFIP1, ARHGAP12, ARHGAP18, ARID4B, ARL14EP, ARL15, ARL6IP1, ARMC1, ARMH3, ARPC3, ARPC5, ARRDC3, ASAP1, ASNSD1, ASPH, ATF2, ATF7, ATF7IP, ATL3, ATM, ATOX1, ATP1B1, ATP1B3, ATP2B1, ATP5F1B, ATP5F1C, ATP5F1D, ATP5MJ, ATP5MK, ATP5PB, ATP5PD, ATP5PO, ATP6V0A1, ATP6V0E1, ATP6V1A, ATP6V1B2, ATP6V1C1, ATP6V1D, ATP6V1E1, ATP6V1G1, ATP6V1H, ATPAF1, ATRX, ATXN10, B4GALT1, BAG1, BARX2, BAZ1A, BAZ1B, BCL6, BLNK, BMAL2, BMPR2, BNIP3, BROX, BUD31, C1QBP, C1orf54, C3orf38, C9orf78, CA5B, CACUL1, CALCOCO2, CALR, CALU, CAMSAP2, CANX, CAP1, CAPN2, CAPN7, CAPNS1, CAPRIN1, CAPZA1, CAPZA2, CARMIL1, CASP1, CASP4, CBLB, CBR4, CCDC174, CCDC186, CCDC25, CCDC47, CCDC50, CCDC59, CCDC91, CCNC, CCNH, CCT2, CCT6A, CCT8, CD109, CD164, CD2AP, CD44, CD46, CD53, CD55, CD59, CD63, CDC16, CDC40, CDC5L, CDC73, CDIN1, CEACAM6, CEBPZ, CEMIP2, CENPC, CEP350, CEP57, CERS5, CERS6, CERT1, CFDP1, CGGBP1, CHCHD2, CHD1, CHD2, CHD8, CHMP2A, CHMP2B, CHMP4B, CHMP5, CHTF8, CIAO2A, CKAP5, CLCA2, CLEC2D, CLIC4, CLNS1A, CLPX, CLTC, CMSS1, CNDP2, CNOT1, CNTRL, COG3, COMMD6, COP1, COPA, COPB2, COPS2, COPS3, COPS4, COX17, COX5A, COX6B1, COX7B, COX7C, CPSF3, CRABP2, CRBN, CREB1, CREBBP, CREBRF, CREG1, CRYBG1, CS, CSE1L, CSGALNACT2, CSNK1G3, CST3, CTCF, CTHRC1, CTNNB1, CTR9, CTSB, CUL1, CUL4A, CUL4B, CWC15, CWC22, CWC27, CWF19L2, CYB5A, CYB5B, CYLD, CYRIB, DAAM1, DAD1, DARS1, DAZAP2, DBI, DCTN6, DDI2, DDX1, DDX18, DDX21, DDX24, DDX3X, DDX50, DDX52, DECR1, DENND4A, DENR, DERL1, DHX36, DHX8, DHX9, DIAPH1, DIS3, DLD, DNAJA1, DNAJA2, DNAJB11, DNAJC10, DNAJC2, DNAJC21, DNAJC3, DNTTIP2, DOCK7, DOCK9, DPM1, DPY30, DSC2, DSC3, DSG2, DSG3, DYM, DYNC1LI1, DYNC2H1, DYNLL2, EDF1, EEA1, EEIG2, EFCAB14, EFEMP1, EFNA5, EFNB2, EFR3A, EFTUD2, EHBP1, EID1, EIF1AX, EIF2AK2, EIF2AK4, EIF2S1, EIF2S2, EIF2S3, EIF3A, EIF3D, EIF3F, EIF3H, EIF3M, EIF4A2, EIF4E2, EIF4EBP2, EIF5, EIF5B, ELF1, ELMO2, ELOB, EMC4, EMC7, EML4, EMP1, ENOX2, EOGT, EP300, EPB41L2, EPC2, EPRS1, ERAL1, ERAP1, ERBIN, ERC1, ERG28, ERGIC1, ERLEC1, ERMARD, ERRFI1, ESF1, ESYT2, ETFA, EXOC6, EXOSC10, FAF2, FAM13A, FAM168A, FAM168B, FAR1, FASTKD5, FAT1, FAXDC2, FBXL3, FBXO11, FBXO28, FBXO32, FBXO8, FBXO9, FCF1, FCHO2, FERRY3, FGL2, FKBP5, FMNL2, FMR1, FNBP1, FNDC3A, FNDC3B, FNIP1, FNIP2, FNTA, FOXJ3, FRG1, FTSJ3, FUBP1, FUBP3, FXYD5, FYN, FYTTD1, GATAD2B, GBP2, GBP5, GDE1, GDI2, GFM1, GFPT1, GGNBP2, GHITM, GJA1, GJB2, GLO1, GLOD4, GM2A, GMEB1, GNAQ, GNG12, GNL2, GNL3, GNPTAB, GNS, GOLGA5, GOLGB1, GOLIM4, GOLPH3L, GORASP2, GPBP1, GPBP1L1, GPHN, GPNMB, GPSM2, GRN, GRSF1, GSK3B, GSTK1, GTF2B, GTF2H1, GTF3C3, H1-0, H2BC12, HADHA, HARS1, HAX1, HDDC2, HECTD1, HERC4, HERC6, HERPUD1, HEXA, HEXB, HIBCH, HIGD1A, HLA-DPB1, HLA-DQA2, HNRNPAB, HNRNPC, HNRNPK, HNRNPM, HNRNPU, HOOK3, HSD17B4, HSDL2, HSP90AA1, HSP90AB1, HSP90B1, HSPA14, HSPA4, HSPA5, HSPA8, HSPA9, IARS2, IDS, IFI16, IFI27L2, IFITM3, IFNAR1, IFNGR1, IFT20, IFT74, IGFBP5, IK, IL13RA1, IL6ST, IMPACT, IPO5, IPO7, IPO8, IQGAP1, ITGA6, ITGB1, ITM2B, IVL, JMJD1C, KARS1, KAT7, KCMF1, KCTD10, KDELR2, KDM1A, KDM7A, KIF2A, KIF3A, KIF5B, KLHL2, KLHL24, KPNB1, KRT6B, KRT6C, LAMP1, LAMP2, LAMTOR3, LAP3, LAPTM4A, LAPTM4B, LARP4, LARP7, LCMT1, LCP1, LEF1, LEPROTL1, LGMN, LIMA1, LIN7C, LITAF, LMAN1, LMBRD1, LPCAT3, LRIF1, LRPPRC, LRRC58, LSM14A, LTAP1, MAFB, MAN1A2, MANF, MAP3K7, MAP4K3, MAP4K4, MAP4K5, MAPRE1, MATR3, MBNL1, MBNL2, MCCC1, MCCC2, MDH2, ME1, MEA1, MEAF6, MED10, METTL14, MFSD1, MGST3, MIA3, MIGA1, MIMS2, MITD1, MKLN1, MMADHC, MMGT1, MMP14, MMUT, MORC3, MPDU1, MPHOSPH10, MPZL1, MPZL2, MRE11, MRFAP1L1, MRPL21, MRPL3, MRPL35, MRPL50, MRPL51, MRPL52, MRPL58, MRPL9, MRPS18A, MRPS22, MRPS23, MRPS31, MSN, MTCH2, MTX3, MUCL1, MXRA5, MYL6, MYO1D, MYO1E, N4BP2, NAA25, NAA50, NAE1, NAMPT, NAP1L4, NAPG, NARS1, NASP, NAT10, NBAS, NCK1, NCOA1, NDRG1, NDRG2, NDUFA1, NDUFA12, NDUFA6, NDUFA7, NDUFAB1, NDUFAF2, NDUFB10, NDUFB2, NDUFS6, NEK1, NEK7, NEMF, NENF, NF1, NFIB, NFIL3, NGDN, NIN, NIPBL, NME1, NOAZFP, NOL10, NOLC1, NOP10, NOP16, NPC2, NPTN, NQO2, NR2F2, NRIP1, NSA2, NSFL1C, NSMAF, NSRP1, NT5C2, NUB1, NUCLEOLIN, NUFIP2, NUMB, NUP133, NUP153, NUP214, NUS1, OCIAD2, ODC1, ODR4, OFD1, OGA, OPA1, OPTN, ORC3, ORC4, ORMDL2, OS9, OSBPL1A, OSBPL3, OSMR, OSTC, OSTF1, OSTM1, OXA1L, OXR1, OXSR1, P4HA1, PAFAH1B1, PAIP2, PAK1IP1, PAM, PANK3, PAPOLA, PAPOLG, PARN, PARP2, PARP6, PBDC1, PBRM1, PCM1, PCYOX1, PDCD4, PDE4DIP, PDE7A, PDHB, PDLIM1, PDS5A, PEA15, PEAK1, PEX13, PEX3, PFDN2, PFDN5, PGGT1B, PGK1, PHAX, PHC3, PIAS1, PIBF1, PICALM, PIK3C3, PIK3R1, PIK3R4, PIKFYVE, PITHD1, PITPNB, PJA2, PLEKHB2, PLIN2, PLK2, PLS3, PMPCB, PMS2, POLK, POLR2B, POLR2G, POLR3GL, POMP, PPA1, PPFIBP1, PPHLN1, PPIB, PPID, PPIG, PPME1, PPP1CC, PPP1R13B, PPP2CA, PPP4R1, PPT1, PRDX2, PRDX3, PRDX5, PRDX6, PRKAR1A, PRKAR2A, PRKCH, PRPF40A, PRPF8, PRRC1, PRRC2C, PRSS23, PSAP, PSIP1, PSMA3, PSMA4, PSMA5, PSMA7, PSMB1, PSMB2, PSMB3, PSMB4, PSMC2, PSMD1, PSMD11, PSMD7, PSMD8, PSME1, PSME4, PTBP3, PTCD3, PTPN1, PTPN11, PTPRA, PXK, QPCT, RAB11FIP2, RAB14, RAB18, RAB21, RAB25, RAB3GAP1, RAB4A, RAB5C, RAB7A, RAB8B, RABEP1, RABGAP1, RABGGTB, RAC1, RACK1, RAD21, RAD23B, RAD50, RALBP1, RAN, RANBP2, RAP1B, RAP1GDS1, RAPGEF2, RAPH1, RARS1, RARS2, RASGEF1B, RB1, RB1CC1, RBBP5, RBM17, RBM26, RBMS1, RBMS2, RCN2, REEP3, REPS1, RER1, RESF1, REV3L, REXO2, RFC1, RHOA, RICTOR, RIOK3, RLF, RND3, RNF111, RNF141, RNF144B, RNF168, RNF19B, RNF20, RNF216, RNF6, RNF7, RO60, ROCK1, ROCK2, ROPN1B, RPAP2, RPE, RPF1, RPL18, RPL23A, RPL27, RPL35A, RPL36, RPL37, RPL5, RPL7L1, RPN1, RPS13, RPS21, RPS5, RPS6, RRAGC, RRM1, RSL1D1, RSL24D1, RSPRY1, RSRC2, RSU1, RTF1, RTRAF, RUBCN, RUFY2, S100A10, S100A7, SACM1L, SAP18, SAR1A, SBDS, SBNO1, SCAF11, SCAF8, SCAMP2, SCARB2, SCD, SCLT1, SCP2, SCPEP1, SCYL2, SDAD1, SDC2, SDC4, SDCCAG8, SDE2, SDHB, SEC11C, SEC23A, SEC24B, SEC31A, SEC61A1, SEC63, SECISBP2L, SEH1L, SEL1L, SELENOS, SEMA3C, SENP5, SEPTIN11, SERINC1, SERINC3, SERPINB3, SERPINB5, SESN3, SF3B1, SF3B6, SGMS1, SH3BGRL2, SH3BGRL3, SH3GLB1, SHOC2, SIN3A, SKIC3, SLAMF7, SLBP, SLC12A2, SLC25A3, SLC30A9, SLC31A1, SLC36A4, SLC49A4, SLC4A1AP, SLC71A2, SLC7A8, SLFN5, SLK, SMARCA2, SMARCA5, SMARCC1, SMARCC2, SMARCE1, SMC1A, SMC3, SMCHD1, SMDT1, SMIM14, SNAP23, SNF8, SNRK, SNRNP200, SNRPB2, SNRPD1, SNRPD2, SNRPD3, SNRPF, SNW1, SNX14, SNX2, SOD1, SOD2, SORT1, SOS2, SP100, SPARC, SPCS1, SPCS3, SPEN, SPINK5, SPINK7, SPOPL, SPPL3, SPRR1A, SPRR4, SPTLC1, SPTLC3, SPTY2D1, SRGAP1, SRP14, SRP54, SRP68, SRP72, SSB, SSBP1, SSR1, SSR2, SSU72, ST7, STAG2, STAT1, STAT3, STAU1, STEAP4, STK26, STK38, STK4, STMP1, STN1, STRN3, STT3A, STX17, STX18, STX6, STX7, STXBP3, STYX, SUCLG1, SULF2, SUMF1, SUPT16H, SUPT20H, SWAP70, SYF2, SYNGR2, TACC1, TAF13, TAF1D, TAF7, TALDO1, TANK, TAOK1, TAP1, TAPBP, TARS1, TATDN1, TBC1D15, TBC1D23, TBC1D5, TBC1D9, TBK1, TBL1XR1, TCEAL8, TCEAL9, TCF25, TCF7L2, TCP1, TECR, TENT2, TES, TEX10, TFDP2, TFG, TGFBR1, TGFBR2, THRAP3, TIMM23, TIMP3, TLK2, TM2D1, TM9SF2, TM9SF3, TMBIM1, TMBIM6, TMED10, TMED2, TMED5, TMED7, TMEM106B, TMEM123, TMEM184C, TMEM214, TMEM219, TMEM33, TMEM43, TMEM45A, TMEM59, TMEM69, TMEM87A, TMEM9B, TMF1, TMOD3, TMSB10, TMSB4X, TMT1A, TMX1, TNC, TNFSF10, TNKS2, TNPO1, TOMM7, TOP2B, TP53BP2, TPGS2, TPP2, TPR, TPRKB, TRA2B, TRAK2, TRAM1, TRAPPC1, TRAPPC11, TRAPPC8, TRIM21, TRIM25, TRIP12, TRIR, TSG101, TSPAN3, TSR2, TTC1, TTC13, TTC17, TUBG2, TUT7, TXLNG, TXN, TXNDC11, TXNIP, TXNL1, TXNL4A, TYRP1, UAP1, UBA2, UBA3, UBA52, UBAP2L, UBE2D1, UBE2K, UBE2Q1, UBE2Q2, UBE3A, UBE3C, UBR2, UBR3, UFC1, UGP2, UPF2, UQCRC2, UQCRQ, URI1, USP14, USP16, USP25, USP3, USP34, USP47, USP48, USP53, USP7, USP8, USP9X, UTP11, UTP4, UTRN, UXT, VAMP3, VAPA, VAV3, VPS13C, VPS29, VPS35, VPS37A, VPS41, VPS4B, VPS54, VRK2, VTA1, VTI1B, WASF2, WASHC4, WASHC5, WBP4, WDR43, WDR82, WIPI1, WLS, WNK1, XBP1, XG, XPO6, XPOT, XPR1, XRCC5, XRN1, XRN2, YEATS2, YES1, YME1L1, YTHDC1, YTHDC2, YWHAB, YWHAE, YWHAQ, ZBTB35, ZBTB6, ZC3H14, ZC3H15, ZCCHC17, ZCCHC7, ZCRB1, ZDHHC6, ZFAND1, ZFP36, ZFP91, ZFR, ZNF24, ZNF326, ZNF430, ZNF462, ZNF622, ZNF638, ZNF664, ZSWIM7
